Paper: PMC7140145
Source: Rummagene, which extracts columns of genes from supplementary tables. Genes are given as human symbols even where the study used another organism, and not in the table's order.

Column: IJG2020-4238757.nxml--Gene_name
Caption: fold change and degrees in the interaction network were identified including FABP1, ABCB1, FABP2, SLC**5**  List of HQT-regulated genes screened in terms of “fold change” (FC)FABP1ABCB1FABP2SLC51BFA2HCIDEC
Genes (6): SLC51B, FA2H, FABP1, FABP2, ABCB1, CIDEC
